Source: Rummagene, which extracts columns of genes from supplementary tables. Genes are given as human symbols even where the study used another organism, and not in the table's order.

Genes (717): TEKT1, PDE4D, RPA1, EHD4, ATP6V1B2, RPL34, LSM14A, SEMA3B, RSPO2, SEMA3C, HPX, HNRNPUL2, AIMP1, TRIM56, PSMD11, NSF, ANXA1, YWHAE, RBFOX1, NOL11, STT3B, MRPS2, ANXA4, TGM5, GLIPR1, LSM12, BLVRB, TREX2, ABLIM3, C1orf50, PUF60, TALDO1, SCEL, GTF3C1, MARK1, BCAS2, SHISA6, PRDX6, ULBP3, CKAP5, HEATR1, CKMT1A, DNAJB6, RPA3, TARDBP, SOX21, NCBP2, DCTN2, PGK1, IDE, C5, ENO1, UTP18, RPL6, MRPL23, AHCY, DDX21, TRIOBP, C3, BRSK1, RHOA, CTNNB1, GAS2L3, RBFOX2, IL36G, CCT4, EPM2AIP1, GALE, GNPTAB, MARF1, ECM1, CD58, SERBP1, SIPA1L1, AP2M1, CKAP2L, PPT1, AGO2, DPM1, ANKRD17, PRRC2B, MSMO1, MEST, YTHDC2, ATP6V1A, RARS1, LOXL1, DDAH2, CFB, MRPL2, HNRNPA3, GSTP1, NRDC, ATXN3, RAB1A, HNRNPA0, SERPINC1, EXOSC9, TNS4, LRRC17, AZGP1, LMNB2, SUMO2, TTC3, TAGLN2, NAPA, ACTR1A, RAB7A, CMSS1, RAB27B, PHGDH, HNRNPF, SLC2A1, RAC1, RBM7, MRPL54, NF2, KIAA1217, SEC23A, PTBP2, CCT8, UGP2, KCTD15, TRIP12, MRPL15, AKR1A1, GTPBP4, MRPL28, EIF6, EIF4G3, CCN2, P4HB, P4HA1, RRP1, MEF2A, TFIP11, PRPF8, POF1B, ATP6V1E1, EIF5B, FYN, CLU, IL1RN, SERPINB8, KARS1, PPFIBP2, MRPL19, PARL, LUM, FKBP4, PRSS12, SLC25A10, ELOA, SDCBP, SIPA1L2, P4HA2, GTF3C5, APOA1, NCCRP1, SPATS2, HNRNPL, PFKL, TNRC6A, CKAP4, WDR1, TRMT1L, GRSF1, SPATS2L, PLCH1, EPHA7, A2ML1, MTAP, NT5C3A, SEMG2, NOP56, LZTS2, FRMD4A, PEBP1, COMP, KIDINS220, RPL13A, CCDC9B, LEMD2, PRRC1, SLC25A11, DDX39A, UBE2V1, VPS35, EIF4A1, MYO9B, ZCCHC9, CWC25, WDR82, ATP5F1C, SOX14, TYMP, NOP2, MTPAP, SART3, SNAP23, PPL, TMED10, PSMA6, SPTBN2, PSMA7, CKAP2, PARK7, LZTS1, SNX18, CCNK, NPEPPS, AKAP8L, FADS2, RBM8A, PSMD2, HK1, EPRS1, NUBP2, ITIH4, FUBP3, UTP3, EVPL, RFC2, HNRNPH2, PCMT1, CAPN1, EEF2, MSN, MRPL4, KHDRBS1, FBL, SUPV3L1, MYH14, RAB39A, MYEF2, SHFL, HMOX1, MAP3K13, PFKFB1, DIMT1, SERPINB5, SRP14, MEX3D, RPS17, XPNPEP3, RALY, MARK2, PPP1R12C, MEF2C, ITPRID2, MRPL41, KRR1, HARS1, MRPL49, RGS17, C2CD3, CCT6A, LSM14B, IMPA2, WDR27, KLHL22, DSC2, ARHGAP21, JCHAIN, CLIC1, DGCR8, KRT13, YLPM1, CHPF, MFGE8, PTBP3, SFN, EEF1B2, GFUS, EIF3L, EIF2S3B, EIF3F, CCT2, A2M, MACO1, IQGAP1, C4A, DUSP14, TAF15, ABCC2, NAV3, LYAR, UPF3B, PSMB1, DNAJC13, KSR2, IMP3, GALC, CHRNB2, PLS1, TPMT, EMG1, RBM5, CHD3, SLC25A12, AGT, KRT5, LDHA, PRKRA, LARP7, CNTLN, ITPR2, YOD1, UCHL3, VRK3, LDHB, DSG3, H2AC7, KRT8, PGD, CEP170, GGH, ST7L, RNH1, NOM1, DLST, YTHDF1, ANXA7, DAP3, SOX2, EPS8L1, MAGED1, TUBA1B, ARHGAP26, USP44, RPS15, ZNF267, PSMD7, FGB, ACTR10, GPI, DDX27, XRCC1, ZNF185, PRR11, TOM1, CAT, PRR14, TPI1, MDH2, MRPL11, ANXA5, SEMG1, LSAMP, CCT7, TKT, RYR1, PBX4, VAPB, SSX2IP, FRAT2, COL13A1, PHAX, ZNF71, GBE1, ATAD3B, DMKN, TSLIG3A, MARK3, PKP3, PCNT, TWNK, UBA1, RPL5, SDAD1, MAP1A, BTNL2, HPRT1, PI4KA, CCDC170, TARBP2, NDUFS3, EIF4E1B, RTCB, RACK1, FARSA, CUX1, CSNK1A1, MFAP4, SRPK1, PTCD1, KNSTRN, ARHGDIA, DDOST, ALOX12B, SNRPB2, TFAM, RBMS2, SEPTIN7, PGAP3, CELSR1, KCTD1, PPIA, STAU1, STAU2, ABCD3, PABPC4L, AKR1B10, MRPS7, ADH7, SERPINA12, UTP6, ACAT1, YJU2B, HELZ2, COL11A1, PMVK, DNAJA2, FLAD1, CPLANE1, KCNH8, RSPH10B, TRIM26, ST7, NOC4L, CCT3, ITGB4, ADAR, RPS27A, ARHGEF40, PGLS, EIF4A3, BCDIN3D, HIP1R, PLS3, ERAL1, CCDC85B, NFIX, NAV2, GDI2, ACER1, STIP1, RPSA, ANXA9, ANXA8, BAG2, LIG3, EXD2, NMNAT1, NIN, ITIH1, PSMC6, SRPK2, NAP1L1, AHDC1, HBA1, MLLT1, HSD17B12, PSIP1, MRPS22, EXOSC5, SERPINA1, ALYREF, GLRX, TOR4A, RPS4Y1, NUMB, ATP5F1B, PDCD11, DDX56, MDH1, PKP4, TRAP1, PLEKHH3, HELZ, FABP5, ZCCHC24, SEPTIN8, DARS1, RPA2, RFC4, SSB, PRICKLE2, IQCE, PARP4, COL8A1, RAN, RPL36, BDH1, OXCT1, PRDX2, NOP16, DHX57, SNRPD2, A1BG, MRPS16, MRPL9, PSMC2, PSMB4, S100A16, RSL1D1, QDPR, TCP1, GJA1, DNAJC16, YWHAG, PNP, EIF2B4, RFC5, KIF2A, FGA, YES1, PYM1, PRPF19, HDAC1, ATP6V1H, PPP1R13L, TPT1, TOLLIP, ASPH, TECR, WDR36, ZNF169, LARS1, COPE, PSMA1, KIF14, HAL, SERPINB2, GAPDHS, YTHDF2, SERPINF1, WDR46, WRN, RAB6A, TGFB1, RBMS1, CNOT1, MRPS34, MRPL24, LAMA3, MED13L, ATP5MK, TTR, RPL19, FASTK, APOA4, TUBA4A, CCT5, SLC25A1, ACAT2, PABPN1, GNAI3, CDC42BPA, OASL, TRA2B, CP, MAB21L4, STRAP, ATAD3A, CYTH1, TACSTD2, TMEM109, CPSF4, PSMD3, EXOSC10, HNRNPK, TF, EXOSC7, DNAJA1, ATP6V1B1, LBP, CKB, CEPT1, PCNX3, CAP1, HJURP, RHOT1, DLG5, ZFR, KCTD21, RPL7L1, EXOSC6, GDI1, PES1, SPINK5, CRABP2, SERPINB13, EZR, CMPK1, PSMC3, MOGS, DNAJC9, ALDH2, HSPD1, SNRPB, SERPINB12, GNAZ, MYO9A, ESYT2, PSMC5, MSANTD4, GNL3, PLCD1, PLEKHG3, TRMT61A, ACSL3, IDH1, SERPINB7, NQO1, RTN4, SLAIN2, JPH2, UBTF, RAB25, GCN1, PSMA5, NUSAP1, MRPS26, PSMD12, LMNB1, SIPA1L3, MRPS28, RAB11A, XRN1, TRIM29, FGG, KIAA1671, NKRF, AHSG, AGO1, RRP9, ELOVL1, ANKHD1, PSMB3, RUNX2, STOM, MEX3C, RAB10, RAB5A, UTP15, SERPINE1, MTCL2, POLM, CAPG, DDX18, EML2, NEU2, PRSS23, SQSTM1, ZC2HC1A, CHTOP, MRPS23, SOX1, SRSF9, RPN1, SUN2, QKI, G6PD, TBL2, ITCH, MRPS18B, MRPS27, PGM2, PRKCD, TUT7, LGALSL, ALDH9A1, DOCK7, MITD1, EEF1G, CBR1, PSMA8, VAT1, NUB1, PSMA4, PLP2, PNO1, PREP, DSC3, PWP1, LHX9, SCD5, CCS, CRYAB, NUDT16L1, RPL15, EFCAB7, ASPRV1, H1-10, CIT, NOP58, MRPS9, CHLSN, MTX2, LTV1, USP7, ZNF638, AIFM1, RAB8A, ENDOD1, DDX28, EIF2AK2, TBL3, FEN1, GLOD4, SPTB, QSOX1, CANX, OLA1, NAGK, SH3BGRL2, MAST2, SNRPA1, RPS21, PDIA3, UBXN7, ANKRD26, SLC25A6, PPIAL4A, ABCE1, LCP1
Column: 41467_2021_26653_MOESM3_ESM.xlsx-SOX2_interacting_proteins-Gene_symbol
Caption: SDS-PAGE, digested, and subjected to liquid chromatography coupled with mass spectrometry (MS) analysis (Fig. **1**)  Supplementary Data 1

Paper: PMC8566473
